Paper: PMC5806895
Source: Rummagene, which extracts columns of genes from supplementary tables. Genes are given as human symbols even where the study used another organism, and not in the table's order.

Column: pgen.1007172.s004.docx-0-Gene
Caption: **S3 Table**  Candidate SNP associations.(DOCX)  Click here for additional data file
Genes (6): ABO ATP2B4 FREM3 HBB MARVELD3 USP38

Column: pgen.1007172.s003.docx-0-Gene_s
Caption: (**S2 Table**)  Structural variation identified within regions consisting of GWAS associations, known malaria candidates and sites under selection (iHS, XP-EHH).(DOCX)  Click here for additional data file
Genes (20): ABO ATP2B4 ERBB4 FREM3 GCLC HBA1 HBA2 HBB ITGAE KLHL3 LIPG MAP1B MARVELD3 MCUR1 POM121L12 RIMS1 RYR2 USP38 ZFHX3 ZNF536

Column: pgen.1007172.s005.docx-0-Gene
Caption: **S4 Table**  Regions under potential whole population positive selection (absolute iHS > 4).(DOCX)  Click here for additional data file
Genes (39): ADH7 CARMIL1 CDKAL1 CEP128 CETP CMKLR1 CMKLR2 CMYA5 DKK2 DRAM1 ERBB4 ICA1 INSC ITGAE ITK KCNMA1 LIMD1 LYAR OLFML2B PCDH15 PREX1 PSTPIP1 PTPRB PTPRD RAPGEF5 RIMS1 SAMD3 SYT1 SYT6 TAFA2 THSD7B TMEM178B TMTC1 TMTC2 TNFAIP8 TRAF3IP2 TSPAN5 UCP3 ZFHX3
